Paper: PMC4462110
Gene lists read by software from the paper's tables and supplementary files (Rummagene). Names were converted to human gene symbols, whatever the organism studied; row order is not kept.

Column: 12915_2015_137_MOESM7_ESM.pdf-0-ID_GO_0045047
Genes (7): RPL18A, RPL36, RPL10, SEC61G, RPL3, RPL19, RPL34

Column: 12915_2015_137_MOESM7_ESM.pdf-6-ID_GO_0006415; 12915_2015_137_MOESM7_ESM.pdf-122-ID_GO_0044391
Genes (7): RPL36, RPL13A, RPL3, RPL10, RPL18A, RPL35, RPL34

Column: 12915_2015_137_MOESM7_ESM.pdf-9-ID_GO_0006413
Genes (7): RPL36, RPL13A, RPL3, RPL10, RPL18A, RPL35, EIF1

Column: 12915_2015_137_MOESM7_ESM.pdf-11-ID_GO_0006414; 12915_2015_137_MOESM7_ESM.pdf-27-ID_GO_0006402; 12915_2015_137_MOESM7_ESM.pdf-37-ID_GO_0006401; 12915_2015_137_MOESM7_ESM.pdf-119-ID_GO_0015934
Genes (7): RPL3, RPL13A, RPL10, RPL34, RPL35, RPL19, RPL36

Column: 12915_2015_137_MOESM7_ESM.pdf-14-ID_GO_0019080
Genes (7): RPL35, RPL18A, RPL13A, RPL34, RPL36, RPL3, RPL19

Column: 12915_2015_137_MOESM7_ESM.pdf-15-ID_GO_0019083
Genes (6): RPL10, RPL3, RPL35, RPL19, RPL34, RPL13A

Column: 12915_2015_137_MOESM7_ESM.pdf-20-ID_GO_0046907
Genes (14): SRSF2, RPL13A, RPL36, RPL18A, RAB2A, RPL3, RPL19, RAB14, NPM1, GRPEL1, ARL1, RPL35, ERP29, RPL34

Column: 12915_2015_137_MOESM7_ESM.pdf-29-ID_GO_0046700
Genes (12): RPL18A, HMGB1, RAB2A, RAB14, RPL10, RPL36, RPL13A, RPL3, MTAP, RPL34, ARL1, RPL19

Column: 12915_2015_137_MOESM7_ESM.pdf-40-ID_GO_0009056
Genes (9): RPL3, RPL13A, RAB14, RAB2A, HMGB1, UBE2L3, PRDX6, RPL18A, PARK7

Column: 12915_2015_137_MOESM7_ESM.pdf-41-ID_GO_0009056
Genes (9): FKBP1A, CS, MTAP, PGK1, TPM1, ALDOC, RPL19, RPL10, RPL36

Column: 12915_2015_137_MOESM7_ESM.pdf-44-ID_GO_0019058
Genes (7): RPL36, RPL3, RPL10, RPL18A, RPL34, RPL19, RPL35

Column: 12915_2015_137_MOESM7_ESM.pdf-48-ID_GO_0034613
Genes (11): RPL19, NPM1, SEC61G, ERP29, AP1G1, ARL1, RPL36, RPL10, GRPEL1, RPL18A, RPL13A

Column: 12915_2015_137_MOESM7_ESM.pdf-50-ID_GO_0015031
Genes (10): RPL34, RPL19, ERP29, RPL10, AP1G1, RPL13A, RPL18A, SEC61G, RAB2A, RAB1B

Column: 12915_2015_137_MOESM7_ESM.pdf-55-ID_GO_0006605
Genes (6): RPL18A, SEC61G, RPL10, RPL35, RPL3, GRPEL1

Column: 12915_2015_137_MOESM7_ESM.pdf-57-ID_GO_0044248
Genes (14): PARK7, RPL3, UBE2L3, HMGB1, PRDX6, ARL1, RPL10, MTAP, RPL34, RAB14, RPL18A, RAB2A, RPL36, RPL35

Column: 12915_2015_137_MOESM7_ESM.pdf-59-ID_GO_0008104
Genes (13): RPL13A, SEC61G, NPM1, RPL36, GRPEL1, RAB1B, RPL18A, RPL10, RPL3, ARL1, RAB14, RAB2A, ERP29

Column: 12915_2015_137_MOESM7_ESM.pdf-63-ID_GO_0003723
Genes (9): SART3, NPM1, RPL18A, RPL34, PARK7, EIF1, FUBP1, YBX3, AARS1

Column: 12915_2015_137_MOESM7_ESM.pdf-64-ID_GO_0005198
Genes (5): RPL3, RPL18A, ACTG1, RPL35, RPL10

Column: 12915_2015_137_MOESM7_ESM.pdf-69-ID_GO_1901363
Genes (22): SMC3, ARL1, RPL34, NPM1, RAB2A, FKBP1A, EIF1, HNRNPH2, ACTG1, TARS1, PARK7, UBA1, RPL18A, HMGB1, SART3, PEBP1, AARS1, RPL3, RAB14, PGK1, UBE2L3, RPL35

Column: 12915_2015_137_MOESM7_ESM.pdf-70-ID_GO_1901363
Genes (6): RAB1B, PURA, RPL19, FUBP1, VAT1, YBX3

Column: 12915_2015_137_MOESM7_ESM.pdf-72-ID_GO_0097159
Genes (9): UBA1, RPL3, ACTG1, UBE2L3, HMGB1, RAB14, RPL35, GRPEL1, SART3

Column: 12915_2015_137_MOESM7_ESM.pdf-73-ID_GO_0097159
Genes (18): RPL34, EIF1, PURA, RPL18A, ARL1, PEBP1, NPM1, VAT1, PGK1, RAB2A, SMC3, PARK7, FKBP1A, HNRNPH2, RPL19, TARS1, YBX3, AARS1

Column: 12915_2015_137_MOESM7_ESM.pdf-74-ID_GO_1901265
Genes (16): RAB2A, RAB1B, ACTG1, SART3, PGK1, HNRNPH2, UBA1, UBE2L3, ARL1, AARS1, RAB14, VAT1, TARS1, SRSF2, GRPEL1, PEBP1

Column: 12915_2015_137_MOESM7_ESM.pdf-76-ID_GO_0036094
Genes (14): SART3, HMGCS1, HNRNPH2, AARS1, SRSF2, UBE2L3, TARS1, PEBP1, RAB1B, PGK1, SMC3, GRPEL1, RAB2A, VAT1

Column: 12915_2015_137_MOESM7_ESM.pdf-78-ID_GO_0000166
Genes (13): HNRNPH2, ARL1, SRSF2, GRPEL1, VAT1, TARS1, RAB1B, RAB2A, UBE2L3, PEBP1, SART3, AARS1, PGK1

Column: 12915_2015_137_MOESM7_ESM.pdf-81-ID_GO_0017076
Genes (11): AARS1, SMC3, PEBP1, RAB14, ARL1, TARS1, PGK1, UBE2L3, RAB1B, UBA1, ACTG1

Column: 12915_2015_137_MOESM7_ESM.pdf-88-ID_GO_0001883
Genes (8): ACTG1, PGK1, TARS1, RAB2A, UBE2L3, RAB1B, AARS1, ARL1

Column: 12915_2015_137_MOESM7_ESM.pdf-89-ID_GO_0032549
Genes (9): RAB2A, ACTG1, PGK1, RAB1B, RAB14, SMC3, PEBP1, ARL1, UBA1

Column: 12915_2015_137_MOESM7_ESM.pdf-91-ID_GO_0032550; 12915_2015_137_MOESM7_ESM.pdf-96-Unnamed_1
Genes (12): UBA1, RAB14, ARL1, UBE2L3, PGK1, AARS1, RAB2A, RAB1B, PEBP1, SMC3, ACTG1, TARS1

Column: 12915_2015_137_MOESM7_ESM.pdf-97-ID_GO_0032555
Genes (6): RAB14, ACTG1, PGK1, UBE2L3, UBA1, RAB1B

Column: 12915_2015_137_MOESM7_ESM.pdf-99-ID_GO_0032553
Genes (11): RAB2A, ACTG1, UBE2L3, TARS1, PGK1, RAB1B, AARS1, PEBP1, UBA1, ARL1, RAB14

Column: 12915_2015_137_MOESM7_ESM.pdf-103-ID_GO_0042802
Genes (7): TARS1, HMGCS1, NPM1, S100A4, PARK7, GRPEL1, ACTG1

Column: 12915_2015_137_MOESM7_ESM.pdf-120-ID_GO_0022626
Genes (7): RPL3, RPL10, RPL18A, RPL35, RPL19, RPL36, RPL13A

Column: 12915_2015_137_MOESM7_ESM.pdf-123-ID_GO_0030529
Genes (8): NPM1, HNRNPH2, YBX3, RPL13A, SRSF2, RPL35, RPL3, RPL19

Column: 12915_2015_137_MOESM7_ESM.pdf-125-ID_GO_0044424
Genes (17): SMC3, RAB14, MTAP, HMGB1, PEBP1, NPM1, RAB2A, SEC61G, FKBP1A, PRDX6, RPL13A, PARK7, HMGCS1, RPL34, AARS1, RPL3, ACTG1

Column: 12915_2015_137_MOESM7_ESM.pdf-126-ID_GO_0044424
Genes (20): RPL35, RPL18A, NUDC, RPL10, RPL19, AKR1B1, RAB1B, CS, GRPEL1, VAT1, EIF1, ALDOC, TARS1, COTL1, LRRC59, CFL2, YBX3, TXNL1, UBE2L3, SART3

Column: 12915_2015_137_MOESM7_ESM.pdf-127-ID_GO_0044424
Genes (9): PURA, ANP32E, ARL6IP5, RPL36, AP1G1, TPT1, FUBP1, PGK1, TPM1

Column: 12915_2015_137_MOESM7_ESM.pdf-132-ID_GO_0005840
Genes (6): RPL19, RPL18A, RPL10, RPL35, RPL36, RPL34

Column: 12915_2015_137_MOESM7_ESM.pdf-133-ID_GO_0043229; 12915_2015_137_MOESM7_ESM.pdf-155-Unnamed_2
Genes (5): RAB14, RPL3, ACTG1, HMGB1, PRDX6

Column: 12915_2015_137_MOESM7_ESM.pdf-134-ID_GO_0043229
Genes (22): VAT1, LRRC59, RAB1B, RPL34, RAB2A, MTAP, SRSF2, ARL1, YBX3, RPL10, AKR1B1, HMGCS1, PARK7, RPL19, CS, PEBP1, RPL13A, SEC61G, ERP29, ALDOC, NPM1, FKBP1A

Column: 12915_2015_137_MOESM7_ESM.pdf-135-ID_GO_0043229
Genes (18): ARL6IP5, GRPEL1, AP1G1, S100A4, ANP32E, RPL35, TPT1, RPL18A, HNRNPH2, TXNL1, RPL36, FUBP1, CFL2, SART3, NUDC, PURA, TPM1, TARS1

Column: 12915_2015_137_MOESM7_ESM.pdf-142-ID_GO_0044444
Genes (11): NPM1, RPL3, PEBP1, RAB2A, ERP29, PRDX6, PARK7, MTAP, AARS1, SEC61G, ACTG1

Column: 12915_2015_137_MOESM7_ESM.pdf-143-ID_GO_0044444
Genes (21): RPL13A, S100A4, ALDOC, ARL1, RPL36, RPL34, ARL6IP5, HMGCS1, RPL35, VAT1, ANP32E, FKBP1A, RPL19, CS, RPL18A, PGK1, RPL10, NUDC, AKR1B1, TARS1, GRPEL1

Column: 12915_2015_137_MOESM7_ESM.pdf-145-ID_GO_0044446
Genes (15): NPM1, RAB14, ERP29, RPL10, RPL13A, HMGB1, HMGCS1, SEC61G, ACTG1, RPL3, SRSF2, ARL1, FKBP1A, RPL34, RAB2A

Column: 12915_2015_137_MOESM7_ESM.pdf-146-ID_GO_0044446
Genes (18): CFL2, SART3, RPL18A, TPM1, RPL36, HNRNPH2, CS, AP1G1, PURA, ARL6IP5, AKR1B1, VAT1, RPL19, LRRC59, RPL35, FUBP1, NUDC, TPT1

Column: 12915_2015_137_MOESM7_ESM.pdf-162-ID_GO_0043005
Genes (7): PARK7, ALDOC, HMGB1, PURA, ACTG1, PEBP1, FKBP1A

Column: 12915_2015_137_MOESM7_ESM.pdf-169-ID_GO_0043227
Genes (13): MTAP, ERP29, NPM1, FKBP1A, PARK7, RAB2A, HMGCS1, SMC3, SEC61G, HMGB1, RPL3, PRDX6, RAB14

Column: 12915_2015_137_MOESM7_ESM.pdf-170-ID_GO_0043227
Genes (22): AKR1B1, UBE2L3, HNRNPH2, RPL10, SRSF2, RAB1B, ALDOC, ARL6IP5, NUDC, LRRC59, YBX3, ANP32E, SART3, VAT1, RPL36, TXNL1, CS, CFL2, RPL35, GRPEL1, ARL1, S100A4

Column: 12915_2015_137_MOESM7_ESM.pdf-172-ID_GO_0043233
Genes (10): ERP29, HMGCS1, CFL2, GRPEL1, RPL35, RPL3, SMC3, SART3, HMGB1, NPM1

Column: 12915_2015_137_MOESM7_ESM.pdf-173-ID_GO_0043233
Genes (9): PURA, TPT1, CS, NUDC, AKR1B1, FUBP1, HNRNPH2, LRRC59, SRSF2

Column: 12915_2015_137_MOESM7_ESM.pdf-175-ID_GO_0031974
Genes (15): CFL2, SMC3, HMGCS1, ERP29, RPL36, CS, SRSF2, HNRNPH2, TPT1, NPM1, LRRC59, PURA, AKR1B1, NUDC, FUBP1

Column: 12915_2015_137_MOESM7_ESM.pdf-176-Unnamed_2
Genes (5): FKBP1A, ALDOC, PEBP1, ACTG1, PARK7

Column: 12915_2015_137_MOESM7_ESM.pdf-177-ID_GO_0032991
Genes (13): SMC3, SRSF2, HMGB1, RPL35, TXNL1, NPM1, UBE2L3, RPL34, ACTG1, RPL3, RPL10, RPL18A, RPL36

Column: 12915_2015_137_MOESM7_ESM.pdf-178-ID_GO_0032991
Genes (5): PURA, NUDC, TPT1, AP1G1, YBX3

Column: 12915_2015_137_MOESM7_ESM.pdf-179-ID_GO_0031981
Genes (5): RPL3, RPL36, SART3, CFL2, RPL35

Column: 12915_2015_137_MOESM7_ESM.pdf-180-ID_GO_0031981
Genes (9): FUBP1, SRSF2, AKR1B1, TPT1, HMGCS1, NUDC, SMC3, PURA, HNRNPH2

Column: 12915_2015_137_MOESM7_ESM.pdf-183-Unnamed_1
Genes (8): PURA, TPM1, PEBP1, ACTG1, HMGB1, PARK7, ALDOC, S100A4

Column: 12915_2015_137_MOESM7_ESM.pdf-184-Unnamed_1
Genes (9): ARL6IP5, PEBP1, RAB2A, RPL10, SEC61G, RAB14, LRRC59, ERP29, FKBP1A

Column: 12915_2015_137_MOESM7_ESM.pdf-187-ID_GO_0005856
Genes (9): TPT1, TARS1, NUDC, ACTG1, CFL2, NPM1, SMC3, ALDOC, TPM1

Column: 12915_2015_137_MOESM7_ESM.pdf-189-ID_GO_0031988
Genes (7): RAB14, ERP29, AP1G1, RAB2A, PEBP1, PRDX6, ANP32E

Column: 12915_2015_137_MOESM7_ESM.pdf-190-ID_GO_0044428
Genes (6): CFL2, NPM1, RPL35, RPL3, SART3, HMGB1

Column: 12915_2015_137_MOESM7_ESM.pdf-191-ID_GO_0044428
Genes (9): RPL36, TPT1, SMC3, AKR1B1, PURA, HNRNPH2, SRSF2, NUDC, FUBP1

Column: 12915_2015_137_MOESM7_ESM.pdf-193-ID_GO_0031410
Genes (6): AP1G1, PEBP1, RAB2A, ANP32E, PRDX6, RAB14

Column: 12915_2015_Article_137.pdf-7-Gene_name
Genes (40): PEBP1, SAR1A, PTMS, SNX3, GOT2, TXNDC5, ENO2, CFL2, GDI2, ILF2, CNBP, PDIA4, STRBP, TPT1, PFDN5, UBE2N, ILF3, ELAVL1, ALDOC, APRT, GLO1, HNRNPA2B1, LGALS1, RAP1A, LDHA, NUCLEOLIN, PTGES3, PDIA3, FABP5, COTL1, CLIC1, ARPC5, S100A10, ANP32E, PFN1, NEDD8, IDH2, ERP29, CS, RBMS1

Column: 12915_2015_Article_137.pdf-9-Gene_name
Genes (42): RPL3, PARK7, RPL34, YBX3, VAT1, ARL1, RPL19, NPM1, EIF1, HMGB1, ALDOC, RPL35, PURA, RAB2A, ANP32E, TARS1, RPL13A, FKBP1A, RPL10, S100A4, CS, NUDC, PRDX6, ACTG1, AKR1B1, GRPEL1, CFL2, MTAP, SEC61G, SRSF2, RPL18A, RPL36, SART3, TPM1, FUBP1, COTL1, ERP29, TPT1, HMGCS1, TXNL1, LRRC59, AP1G1

Column: 12915_2015_Article_137.pdf-10-PGK1
Genes (9): RAB1B, HNRNPH2, PEBP1, SMC3, UBE2L3, RAB14, ARL6IP5, AARS1, UBA1

Column: 12915_2015_137_MOESM6_ESM.pdf-23-ID_GO_0044281
Genes (14): CS, TXNDC5, IDH2, GLO1, LDHA, RAP1A, ENO2, ALDOC, FABP5, PDIA4, PDIA3, CNBP, MIF, TXN

Column: 12915_2015_137_MOESM6_ESM.pdf-31-ID_GO_0071702
Genes (12): MAGOH, GDI2, SNX3, TXN, RAP1A, GOT2, ERP29, PEA15, MIF, HNRNPA2B1, PDIA3, SAR1A

Column: 12915_2015_137_MOESM6_ESM.pdf-33-ID_GO_0051234
Genes (14): MIF, FABP5, TXNDC5, SAR1A, GOT2, PPIA, PDIA4, PEA15, MAGOH, RAP1A, TXN, APRT, HNRNPA2B1, PDIA3

Column: 12915_2015_137_MOESM6_ESM.pdf-34-Unnamed_0
Genes (5): CLIC1, TPT1, PFN1, SNX3, GDI2

Column: 12915_2015_137_MOESM6_ESM.pdf-53-ID_GO_0016853
Genes (5): PPIA, ERP29, PDIA4, PTGES3, TXNDC5

Column: 12915_2015_137_MOESM6_ESM.pdf-62-ID_GO_0003723
Genes (5): HNRNPAB, HNRNPA2B1, STRBP, ILF2, ELAVL1

Column: 12915_2015_137_MOESM6_ESM.pdf-63-ID_GO_0003723
Genes (6): NUCLEOLIN, HNRNPDL, HNRNPD, MAGOH, ILF3, RBMS1

Column: 12915_2015_137_MOESM6_ESM.pdf-67-ID_GO_0005515
Genes (10): TXN, ARPC5, PPIA, SUMO2, HNRNPA2B1, RAP1A, ENO2, PEBP1, PDIA4, PDIA3

Column: 12915_2015_137_MOESM6_ESM.pdf-68-ID_GO_0005515
Genes (19): PTGES3, COTL1, PEA15, PFDN5, CLIC1, HNRNPD, SNX3, ILF3, ALDOC, LGALS1, NEDD8, UBE2N, MAGOH, ELAVL1, PFN1, NUCLEOLIN, RBMS1, GDI2, CFL2

Column: 12915_2015_137_MOESM6_ESM.pdf-71-ID_GO_0036094
Genes (7): ELAVL1, HNRNPA2B1, RAP1A, LDHA, SAR1A, HNRNPAB, PEBP1

Column: 12915_2015_137_MOESM6_ESM.pdf-72-ID_GO_0036094
Genes (6): UBE2N, RBMS1, APRT, NUCLEOLIN, IDH2, HNRNPD

Column: 12915_2015_137_MOESM6_ESM.pdf-73-ID_GO_1901265
Genes (9): SAR1A, ELAVL1, PEBP1, HNRNPD, HNRNPA2B1, HNRNPAB, RAP1A, RBMS1, LDHA

Column: 12915_2015_137_MOESM6_ESM.pdf-75-ID_GO_0000166
Genes (12): LDHA, NUCLEOLIN, HNRNPAB, IDH2, ELAVL1, HNRNPDL, RAP1A, ILF2, HNRNPD, SAR1A, RBMS1, HNRNPA2B1

Column: 12915_2015_137_MOESM6_ESM.pdf-81-Unnamed_1
Genes (21): NEDD8, LGALS1, FABP5, PFDN5, PTGES3, PEA15, ALDOC, CFL2, CLIC1, NUCLEOLIN, ARPC5, LDHA, ELAVL1, ILF3, COTL1, GLO1, ILF2, PFN1, HNRNPD, MAGOH, SNX3

Column: 12915_2015_137_MOESM6_ESM.pdf-84-ID_GO_0019899
Genes (6): COTL1, RAP1A, PFN1, SUMO2, SNX3, ELAVL1

Column: 12915_2015_137_MOESM6_ESM.pdf-87-ID_GO_0016491
Genes (5): PDIA3, TXN, PDIA4, LDHA, TXNDC5

Column: 12915_2015_137_MOESM6_ESM.pdf-92-ID_GO_0044424
Genes (8): CNBP, SUMO2, MIF, TXN, PTMS, ENO2, HNRNPAB, PEBP1

Column: 12915_2015_137_MOESM6_ESM.pdf-93-ID_GO_0044424
Genes (16): PFN1, TXNDC5, ALDOC, PPIA, GDI2, SNX3, HNRNPD, PDIA3, RAP1A, ERP29, PDIA4, CS, ARPC5, STRBP, HNRNPA2B1, IDH2

Column: 12915_2015_137_MOESM6_ESM.pdf-94-ID_GO_0044424
Genes (20): LGALS1, CFL2, RBMS1, NEDD8, ILF3, CLIC1, NUCLEOLIN, UBE2N, ILF2, GLO1, ELAVL1, TPT1, PEA15, ANP32E, PTGES3, PFDN5, MAGOH, LDHA, FABP5, COTL1

Column: 12915_2015_137_MOESM6_ESM.pdf-99-ID_GO_0043229
Genes (6): SUMO2, TXN, CNBP, HNRNPAB, PTMS, PDIA3

Column: 12915_2015_137_MOESM6_ESM.pdf-100-ID_GO_0043229
Genes (17): PPIA, SNX3, CS, SAR1A, GOT2, PTGES3, PFN1, HNRNPA2B1, CLIC1, ARPC5, TXNDC5, HNRNPD, ALDOC, IDH2, PDIA4, GDI2, ERP29

Column: 12915_2015_137_MOESM6_ESM.pdf-101-ID_GO_0043229
Genes (16): TPT1, ILF3, LDHA, ILF2, NEDD8, MAGOH, HNRNPDL, PFDN5, RBMS1, LGALS1, NUCLEOLIN, PEA15, ANP32E, CFL2, UBE2N, ELAVL1

Column: 12915_2015_137_MOESM6_ESM.pdf-106-ID_GO_0043227
Genes (13): SUMO2, PDIA3, TXNDC5, ERP29, TXN, HNRNPA2B1, IDH2, PTMS, GDI2, PPIA, CNBP, PDIA4, PEBP1

Column: 12915_2015_137_MOESM6_ESM.pdf-107-ID_GO_0043227
Genes (19): ALDOC, LGALS1, NEDD8, PTGES3, PFN1, LDHA, RBMS1, ILF2, CS, SNX3, MAGOH, ANP32E, CFL2, NUCLEOLIN, SAR1A, PFDN5, CLIC1, ELAVL1, GOT2

Column: 12915_2015_137_MOESM6_ESM.pdf-109-ID_GO_0030529
Genes (7): MAGOH, HNRNPA2B1, ILF2, HNRNPD, ILF3, NUCLEOLIN, PTGES3

Column: 12915_2015_137_MOESM6_ESM.pdf-112-Unnamed_1
Genes (7): PEBP1, ERP29, GDI2, LGALS1, PDIA3, PDIA4, MIF

Column: 12915_2015_137_MOESM6_ESM.pdf-113-ID_GO_0070013
Genes (8): TXN, HNRNPAB, MAGOH, APRT, PDIA3, ILF2, IDH2, NUCLEOLIN

Column: 12915_2015_137_MOESM6_ESM.pdf-114-ID_GO_0070013
Genes (9): ELAVL1, TPT1, GOT2, CS, CFL2, PTGES3, HNRNPA2B1, TXNDC5, PDIA4

Column: 12915_2015_137_MOESM6_ESM.pdf-115-Unnamed_1
Genes (7): HNRNPAB, PDIA3, ILF2, ILF3, NUCLEOLIN, MAGOH, TXN

Column: 12915_2015_137_MOESM6_ESM.pdf-116-ID_GO_0043233
Genes (11): APRT, CFL2, IDH2, PDIA4, TXNDC5, ELAVL1, ERP29, HNRNPA2B1, CS, TPT1, GOT2

Column: 12915_2015_137_MOESM6_ESM.pdf-117-Unnamed_1
Genes (5): RAP1A, PTMS, TXN, ENO2, PFDN5

Column: 12915_2015_137_MOESM6_ESM.pdf-119-Unnamed_0
Genes (6): TXN, ILF3, ILF2, PDIA3, HNRNPAB, MAGOH

Column: 12915_2015_137_MOESM6_ESM.pdf-120-ID_GO_0031974
Genes (11): PDIA4, GOT2, TPT1, HNRNPA2B1, TXNDC5, NUCLEOLIN, IDH2, CFL2, ERP29, ELAVL1, CS

Column: 12915_2015_137_MOESM6_ESM.pdf-124-Unnamed_2
Genes (6): UBE2N, ANP32E, HNRNPDL, ELAVL1, RBMS1, TPT1

Column: 12915_2015_137_MOESM6_ESM.pdf-129-Unnamed_1
Genes (13): CNBP, TXN, PTMS, ILF3, APRT, PEBP1, ENO2, LDHA, ERP29, PDIA3, MAGOH, NUCLEOLIN, IDH2

Column: 12915_2015_137_MOESM6_ESM.pdf-130-Unnamed_1
Genes (17): GDI2, ANP32E, SNX3, ALDOC, RAP1A, SAR1A, CS, HNRNPD, PDIA4, UBE2N, TXNDC5, TPT1, PTGES3, GOT2, ELAVL1, PFDN5, PPIA
